Source: Rummagene, which extracts columns of genes from supplementary tables. Genes are given as human symbols even where the study used another organism, and not in the table's order.

Genes (28): AHNAK2, ATP8B2, AXL, CAV1, CHST15, CHST3, CLIC4, CNTNAP1, CPED1, CXCL1, GLI2, KLF9, MCAM, MYADM, MYL9, NEXN, PDZK1IP1, PHLDB2, PRR15L, PRSS3, PTTG1, SOD3, SORBS1, SOX9, SVIL, THBS2, TMOD1, TPM2
Column: 12967_2025_6725_MOESM5_ESM.xlsx-Supplementary_table_1-gene

Paper: PMC12330134
